Paper: PMC8266911
Source: Rummagene, which extracts columns of genes from supplementary tables. Genes are given as human symbols even where the study used another organism, and not in the table's order.

Column: 41598_2021_Article_92781.nxml--Dye_Label
Caption: The novel microsatellites were optimized in 8 multiplex PCRs (Table **4**)  Multiplex PCRs (4 microsatellite in each PCR)6FAMTGATATTCTGATCTAATTTGGAATATCAC
Genes (6): TBX1 SERPINA1 ATM TAT ASAH1 TG
